Paper: PMC10981676
Source: Rummagene, which extracts columns of genes from supplementary tables. Genes are given as human symbols even where the study used another organism, and not in the table's order.

Column: 41467_2024_47198_MOESM1_ESM.pdf-0-1
Genes (25): ABL1 ASXL1 BCL6 CALR CD79A CHEK1 DDX3X ERBB4 FANCL FGF5 FLT3 GRHPR HLA-B IL6R KMT2A MED12 MSH3 NFKB2 NTRK1 PIK3CD PRDM1 RAD51C RPS15 SYK TSC2

Column: 41467_2024_47198_MOESM1_ESM.pdf-0-2
Genes (25): ACTB ATM BCL7A CARD11 CD79B CHEK2 DNMT3A ERCC1 FAS FGF6 FOXL2 HNF1A INPP4B KMT2D MEF2B MSH6 NFKBIA OSBPL10 PIK3CG PRKCB RAD51D RPS6KB1 SMO TERT UBE2A

Column: 41467_2024_47198_MOESM1_ESM.pdf-0-3
Genes (25): AKT1 ATR BCOR CCND1 CD83 CIITA EGFR ERCC2 FBXW7 FGF7 FOXO1 HRAS IRF4 KRAS MET MTOR NFKBIE P2RY8 PIK3R1 PTCH1 RAD54L RUNX1 SOCS1 TET2 VHL

Column: 41467_2024_47198_MOESM1_ESM.pdf-0-4
Genes (24): AKT2 AURKA BIRC3 CCND2 CDH1 CREBBP EGR2 ERG FGF1 FGF8 FYN HVCN1 IRF8 LTB MUTYH NFKBIZ PALB2 PIM1 PTEN RARA S1PR2 SPEN TLR2 XBP1

Column: 41467_2024_47198_MOESM1_ESM.pdf-0-5
Genes (25): AKT3 B2M BRAF CCND3 CDC50A CDK12 CSF1R EIF2AK3 ESR1 FGF10 FGF9 GEN1 H1-4 IDH1 ITPKB LYN MLH1 MYC NOTCH1 PIM2 PTPN1 RB1 SETBP1 SPIB XPO1

Column: 41467_2024_47198_MOESM1_ESM.pdf-0-6
Genes (25): ALK BAK1 BRCA1 CCNE1 CDK4 CSF3R ELF4 ETS1 FGF14 FGFR1 GNA11 IDH2 JAK2 MAP2K1 MLLT3 MYCL NOTCH2 PDE4DIP PLCG2 PTPN11 REL SETD2 SRC TNFAIP3 XRCC2

Column: 41467_2024_47198_MOESM1_ESM.pdf-0-7
Genes (25): APC BAP1 BRCA2 CCR7 CDK6 CTNNB1 EP300 ETV6 FGF2 FGFR2 GNA13 IGF1R JAK3 MAP2K2 MPEG1 MYCN NOTCH3 PDGFRA PMS2 PTPN6 RET SF3B1 SRSF2 TNFRSF14 ZC3H12A

Column: 41467_2024_47198_MOESM1_ESM.pdf-0-8
Genes (25): AR BARD1 BRIP1 CD274 CDKN2A CXCR4 EPHA7 EZH2 FGF23 FGFR3 GNAI2 IKZF1 KDR MCL1 MPL MYD88 NPM1 PDGFRB POLG PTPRD RHOA SGK1 STAT3 TOX ZFP36L1

Column: 41467_2024_47198_MOESM1_ESM.pdf-0-9
Genes (24): ABRAXAS1 ARHGEF1 BCL10 BTG1 CD58 CEBPA DAZAP1 ERBB2 FGF3 FGFR4 GNAQ IL10RA KIT MDM2 MRE11 NBN NRAS PIK3CA POT1 RAD51 RICTOR SLX4 STAT6 TP53

Column: 41467_2024_47198_MOESM1_ESM.pdf-0-10
Genes (24): ARID1A BCL2 BTK CD70 CHD2 DDR2 ERBB3 FANCI FGF4 FLT1 GNAS HLA-A IL6 KLF2 MDM4 MSH2 NF1 NRG1 PIK3CB RAD51B ROS1 SMAD4 STK11 TSC1

Column: 41467_2024_47198_MOESM4_ESM.xlsx-Figure_3-Unnamed_14
Genes (48): ASXL1 B2M BCL10 BCL2 BIRC3 BTG1 CARD11 CD58 CD70 CD79A CD79B CHD2 CHEK1 CREBBP DDX3X EP300 H1-2 H1-4 H2AC17 H2BC12 HLA-A HLA-B IRF4 ITPKB KLF2 KMT2A KMT2D MEF2B MYC MYD88 NOTCH2 OSBPL10 PDE4DIP PDGFRB PIM1 PMS2 PTEN PTPRD RAD51B REL SGK1 SOCS1 SPEN SRSF2 STAT3 TP53 ZC3H12A ZFP36L1
